Source: Rummagene, which extracts columns of genes from supplementary tables. Genes are given as human symbols even where the study used another organism, and not in the table's order.

Genes (32): ABCG2, ACVR2A, ASAH2, GCKR, HLF, HNF4G, IGF1R, INHBB, INHBE, LRP2, LTBP3, MAF, MLXIPL, MUSTN1, NFAT5, NRG4, PDZK1, PKLR, PRKAG2, PRPSAP1, PTPN11, RREB1, SLC16A9, SLC17A1, SLC17A3, SLC22A11, SLC22A12, SLC2A9, STC1, TMEM171, VEGFA, XDH
Column: fmed-05-00160.nxml--Candidate_gene
Caption: Clinical genetic studies have confirmed that loss-of-function mutations of URAT**1**  Genetic associations with urate levelsABCG2ACVR2AASAH2C17ORF82GCKRHLFHNF4GIGF1RINHBBINHBELRP2LTBP3MAFMLXIPLMUSTN1NFAT5NRG4PDZK1PKLRPRKAG2PRPSAP1PTPN11RREB1SLC2A9SLC16A9SLC17A1SLC17A3SLC22A11SLC22A12STC1TMEM171VEGFAXDH

Paper: PMC5990632
